Paper: PMC5072741
Gene lists read by software from the paper's tables and supplementary files (Rummagene). Names were converted to human gene symbols, whatever the organism studied; row order is not kept.

Column: pone.0164962.s008.xlsx-Sheet1-Unnamed_5
Caption: 290 and 2104, respectively. 174 out of 290 sites in CDS were non-synonymous substitutions (**S7 Table**)  Non-synonymous substitutions in the putative A-to-I RNA editing sites.(XLSX)  Click here for additional data file
Genes (150): ACACB, AKAP11, ALDH3B2, ALPP, AP4M1, ARRB1, ATAD3B, AZIN1, BIN1, BLCAP, BSCL2, C16orf86, C2CD2, CCDC40, CCNDBP1, CCNI, CD6, CDH12, CEACAM5, CEP192, CFH, CIITA, CLEC4C, COPA, COQ8B, CRB2, CREB1, CSAD, CTSB, CYFIP2, DGKA, DLG5, DNAAF10, DNAH12, DNAH6, DNHD1, DYNC1H1, ERMARD, FAM120B, FHIP2B, FIS1, FLNA, FLNB, FOXRED2, G6PC3, GABRA3, GALNT18, GANAB, GLI1, GM2A, GP2, GPN2, GRIA3, GRIK1, GRIK2, GSK3B, GSTM1, GSTM4, GSTM5, HLA-G, HTR4, IFI30, IGLL5, INHBA, KCNA1, KCNMA1, KCNQ5, KDM2B, KIF13A, KIF1A, KLHL2, LCN15, LEPR, LGALS8, LRRC37A, LRRC37A2, LYPD1, MACF1, MAGEB10, MED21, MEGF10, MEI1, MEX3B, MINDY1, MPP1, MRNIP, MROH7, MUC16, MYH14, MYO1C, NEIL1, NLRC5, NLRP4, ODF2, OLR1, PROM2, PTPRN2, QPRT, RAB5B, RIC3, RNF207, RNF220, RPS2, RSU1, S100P, SDE2, SH3TC1, SIPA1L1, SLC12A8, SLC22A8, SLC25A45, SLC35B1, SMYD4, SNX29, SOX13, SPSB3, SS18L1, SSR4, STRN4, SYNE1, SYTL1, SYTL4, TCEAL1, TLE2, TLE3, TNFRSF10C, TOMM40, TRO, TROAP, TSLIG3C, TTLL3, USHBP1, USP4, UTP14C, VPS13D, VPS36, VPS41, WASHC1, WASHC4, WDR35, ZBP1, ZBTB49, ZFPL1, ZFYVE16, ZNF285, ZNF417, ZNF551, ZNF585A, ZNF587, ZNF790

Column: pone.0164962.s007.xlsx-Sheet1-Unnamed_4
Caption: mouse and combined fruit fly and mouse data, was 0.724, 0.690 and 0.724, respectively (**S6 Table**)  The performance of the prediction on Sanger sequencing validated human RNA editing events.(XLSX)  Click here for additional data file
Genes (9): ANAPC16, CLEC2D, FAM20B, FBXO34, IRAK4, MED18, PFAS, SPN, UTP14C
